Paper: PMC12330939
Source: Rummagene, which extracts columns of genes from supplementary tables. Genes are given as human symbols even where the study used another organism, and not in the table's order.

Column: MOL2-19-2270-s003.xlsx-Arkusz1-Unnamed_0; MOL2-19-2270-s001.xlsx-Arkusz1-Unnamed_0
Genes (9): HLA-B, PLOD2, ARID1A, EGFR, UNC13B, USP45, EPB41L5, VCAN, CADPS2

Column: MOL2-19-2270-s002.xlsx-Arkusz1-Unnamed_0
Genes (9): UNC13C, VCAN, CADPS2, PLOD2, EPB41L5, EGFR, HLA-B, ARID1A, USP45

Column: MOL2-19-2270-s008.xlsx-Sheet1-Unnamed_0
Genes (38): ELAVL3, ELAVL4, RC3H1, CPEB3, HNRNPH2, SF3B4, EIF4G2, KHDRBS2, FUBP3, MBNL1, TIA1, RBM24, ILF2, PCBP2, ZNF326, RBMS2, HNRNPA2B1, RBM25, CPEB1, RBM47, PTBP1, SRSF2, SRSF1, ZC3H10, SRSF4, PCBP4, PPRC1, RBM41, EIF4B, FUS, RBMX, HNRNPD, ZFP36, PUF60, ELAVL2, SRSF11, RBM4, RBM6

Column: MOL2-19-2270-s004.xls-neuVSothersGBMres-ENSEMBL; MOL2-19-2270-s004.xls-neuVSothersGBMres-geneName
Genes (69): LPXN, SETD3, MINDY3, TTC28, VRK1, STK39, LRP6, AKT3, TMCC1, EXOC6B, SLC4A7, MIB1, FMN1, PHF21A, AGTPBP1, ZFYVE16, SMAD2, ANKS1B, CCSER2, NIPBL, MAP7, RSRC1, TULP4, UNC13C, SLC25A26, SOBP, ZDBF2, SLAIN1, ERC1, SATB1, SHOC2, SLC45A4, RIMS1, RIMS2, ZCCHC7, HERC1, SGMS1, KCNN2, WDR7, EPB41L5, DCUN1D4, RNF138, MLIP, PTP4A2, CHD9, TMEFF1, SENP6, PTK2, ASPH, NALCN, AAGAB, MTCL1, SLC8A1, RAPGEF5, R3HDM1, PSMB1, ATRNL1, ARHGAP5, SFRP4, FUT8, MARCHF6, PCLO, PPP1R13B, BTBD7, KLHL24, PAK3, RERE, ARHGAP32, DGKB

Column: MOL2-19-2270-s005.xls-mesVSothersGBMres-ENSEMBL; MOL2-19-2270-s005.xls-mesVSothersGBMres-geneName
Genes (10): COL1A2, TASOR, SSH2, TBCEL, CPSF6, FCHO2, RBM39, FNDC3B, COL4A1, RIMS2

Column: MOL2-19-2270-s006.xls-ass_rbp-RBP
Genes (755): UTP20, HNRNPUL1, XRN1, AGO1, LSM5, CARS1, WBP4, SF3A3, APOBEC2, INTS7, EEF1E1, SARS2, EIF2B3, RPS20, RPL26, NOP14, EIF2AK2, RPL13A, RIOK2, SSB, SETD7, NONO, MKRN2, NOP58, DDX49, RPUSD3, GTPBP3, INTS6, UBAP2L, AZGP1, PARP4, MRPS28, TNPO1, MRPS22, CRYZ, MTRF1L, TUT4, PIN4, RPS12, PQBP1, EFL1, LCMT2, ZC3H7B, MRPL52, YBX3, BYSL, MRPL17, METTL1, OAS1, EIF3G, GRWD1, AKAP8L, EDC4, MRPS34, RPL30, CELF1, MRPL28, EED, PAN2, NSUN4, NOC3L, ESF1, MRPL19, RBM23, AAR2, HNRNPA0, THUMPD3, TRNT1, MSI2, SF3B6, EEF1D, SAMD4A, RIOK3, LSM11, RPS15A, SRP9, INTS5, WRAP53, ADARB1, MAZ, USP39, EIF4A1, RPP25, RBM18, RIOK1, PRKRA, PUM3, DDX31, SNRPD3, POLDIP3, ERI3, DDX59, RPL10, IGHMBP2, PUM2, PPP1R8, METTL25B, RPL10A, MRPL57, DDX18, TFB1M, CARS2, CSTF2, THUMPD2, ENOX2, MARS2, HEXIM2, ATXN2L, FBLL1, AFF3, POLR2G, MARS1, EXOSC2, SAFB2, EIF2S2, PRDX1, ZNF106, ERI2, PPRC1, DDX53, DDX3X, ELAC1, PUS3, RBM12B, TRMT5, UTP11, LARP1, PPAN, HNRNPC, IFIT1, RRP1, RP9, RBMX2, SYF2, CCNT1, RBM24, RBM45, CDC40, TSEN2, OAS2, ZC3H14, TRA2B, FASTKD3, EIF4E3, MRPS15, ZC3H12A, SNRNP70, ADARB2, SMAD2, ZC3H13, ZGPAT, AEN, FUBP1, AIMP2, RPL13, BICC1, NOP10, ZC3H12D, SF3B3, RC3H2, CWF19L2, NCBP1, SRRM2, SETX, RPL41, ZC3H12C, CLK3, RNF113B, ACO1, ERN1, CPEB1, HABP4, EDC3, HTATSF1, SAMHD1, RPS21, EIF2B5, MRPL54, HENMT1, KHDRBS1, SYMPK, TGS1, DIS3L, PHF5A, TFB2M, TNRC6B, SHQ1, TUT7, SAFB, CLK1, CLP1, THOC7, MRPL46, MTPAP, TENT4B, MAK16, TDRD1, MRPS2, FMR1, TRMT2A, CPEB3, RBFOX2, CSTF2T, RPL18, AARSD1, RPL26L1, RRP7A, SRP54, ZC3H15, SYNCRIP, XAB2, VARS2, REXO1, NXF1, POP7, ANG, EIF2AK4, WDR3, SLU7, BRCA1, R3HDM1, SMAD1, SART1, DDX43, PUF60, EBNA1BP2, PARP1, DDX51, AARS2, SWT1, EIF4G3, SCAF8, SSU72, SRSF6, LAS1L, RPL11, KHSRP, SRP14, RBM26, SPOUT1, TDRD9, NOM1, PSPC1, MTRFR, PRKDC, EXOSC4, GCFC2, PRPF19, WDR36, DDX1, ZMAT2, HNRNPLL, RBM34, ZMAT5, SUPV3L1, DIS3, NSUN7, PIH1D1, DDX39A, RNASEK, DDX55, ENDOU, RRBP1, DHX29, SNRPD1, EXOSC9, CEBPZ, DIS3L2, IFIT2, USB1, PCBP1, LONP1, ZFR, RNASE1, MRPL32, CLK2, TDRD10, EIF4ENIF1, RPL24, HARS2, U2AF2, PAN3, DQX1, HBS1L, FTO, SNRPC, ZCCHC14, RARS2, EIF3A, RRP12, DHX40, AQR, G3BP1, MRPL33, ZFP36L2, NUCLEOLIN, DUSP11, TARS1, SRSF7, EIF3I, NOLC1, DALRD3, MEX3A, DDX21, NUP153, EIF2A, SPEN, PEG10, RPS27, TLR7, PRPF31, EZH2, LARP4, NOL8, IPO4, METTL2A, MRPL37, RANBP2, MOV10L1, PTGES3, BRIX1, ALKBH1, EFTUD2, SMN2, PABPC1L, BAZ2A, UTP6, TRIM56, SAP18, NOP56, TIAL1, HNRNPU, PRPF6, PRPF40A, UTP15, FUBP3, HNRNPA1L2, FAM120A, MRPL22, CARHSP1, PINX1, EIF1AY, DAZAP1, REXO5, MRPL27, TST, THOC6, TRIT1, PARS2, NOCT, POLR2K, LARP4B, HNRNPM, SFPQ, AGO4, KGD4, MRPS18A, AGFG1, DDX47, DDX23, TRMT11, EIF4E, EXOSC5, TRIM71, POP1, SF3B2, RNH1, GEMIN6, NOL11, DHX15, PPIL3, TRMT13, FASTKD4, CSTF3, MRPL34, RPUSD4, RUVBL2, TNRC6C, PPIH, PUS7, BARD1, PIWIL4, POLR1G, INTS8, DROSHA, PRPF39, AKAP1, EEF1A1, APEX1, NKRF, HNRNPR, TSR1, THOC3, LARS1, TARBP2, UBTF, SETD1A, AGO2, MRPL1, SNUPN, MAGOH, EIF4B, CLK4, RPL35, EIF1AD, RALY, SRFBP1, RPL3, CAPRIN1, RPF1, R3HDM2, IFIH1, EXOSC1, RPS4X, INTS10, CPSF7, IGF2BP3, PRPF38A, MRPL3, LRRC47, LSM10, MRPS24, CNBP, YTHDF2, DHX35, PDCD11, MRPL43, NXT2, U2SURP, SCAF4, ZNF473, RPL29, RPL36, RO60, CPSF3, REXO4, RAVER2, MRPS33, CD2BP2, LSM1, MRPL20, NOVA2, RPL27, QKI, TENT4A, YTHDC2, NXT1, GNL2, NPM2, ZFR2, EEF1A2, PARP12, UPF1, THOC2, URB1, HNRNPD, ERI1, SAMD4B, ZCCHC17, MSI1, EIF4A3, SRP72, EIF1B, TOE1, RPL27A, RPL36AL, ACIN1, CAVIN1, NUTF2, NOC2L, PATL1, RRP15, SNRPD2, EEFSEC, EIF3E, IARS2, NMD3, LSG1, NUDT16L1, DDX25, SF3A2, SNRPN, GLE1, INTS12, BAZ2B, DNAJC21, XPO4, NOB1, PUS1, EIF3J, QRSL1, RPL39, KHNYN, TRMT44, NOA1, EEF1AKMT2, RPL18A, CNOT9, AKAP17A, ESS2, RPP38, RPS17, RBM6, CLASRP, SIDT2, WDR46, PRPF18, POP4, PSMA1, DDX60L, MAGOHB, DHX34, PURA, DUS2, ADAT1, PAPOLB, QTRT2, GPATCH4, FXR1, MBNL1, TRPT1, C11orf68, TXNL4B, POLR2B, SRBD1, RPLP0, MRPS12, SMN1, SNRPF, RPS23, AGO3, POLR2F, MRM3, ADAR, TDRD3, MPHOSPH10, IPO5, KIN, TRNAU1AP, CNOT6, QTRT1, SRPK2, NPM3, SRSF4, CTIF, TRDMT1, RPL19, APTX, GTPBP1, IMP3, NSUN2, BMS1, URB2, RIGI, YARS1, RBPMS, RTCA, HEATR1, MRPS9, ZC3H18, CWC27, LSM7, RCL1, PPWD1, GTPBP4, SNIP1, ANGEL2, C1QBP, ELAVL3, RNASE6, CELF3, YRDC, SLC4A1AP, TUT1, XPOT, ZC3H12B, TSR2, TNPO2, MIF4GD, EIF5A, AFF4, MRPS35, GSPT1, TLR8, CMSS1, SLBP, MRPL18, FYTTD1, HNRNPA2B1, CSDC2, RTF1, RPS5, U2AF1L4, ZRSR2, WARS1, HNRNPF, SPATS2L, GARS1, PLD6, XRCC6, MRPS18C, TFAM, MKRN3, DHX57, DNTTIP2, RNMT, KPNB1, SRRM4, RPS28, TRIM21, EPRS1, MRPL21, DDX42, NSUN3, ELAVL2, MRPL47, GTF2F1, MRPL51, MRPL40, POLR2I, DZIP1, MRPS6, TRMT61A, FASTK, ADAT3, DHX8, MRPL23, RNASEH2B, SNRPB, R3HCC1L, RSL1D1, IPO8, DDX10, AARS1, RPL8, PCBP4, AIMP1, DICER1, SF3B4, ARHGEF28, MRPS25, THUMPD1, WDR83, CDK5RAP1, ADAT2, TARBP1, ZC3H6, DDX46, TIPARP, PTBP1, GAPDH, RPL14, PDE12, PURB, RPS16, EXOSC6, EIF2D, IPO9, MRPL41, STAU2, DARS1, URM1, DDX27, BUD13, EIF2AK1, WDR4, SARS1, PUM1, NSUN5, RPL6, RPF2, ZNF768, GEMIN2, ISG20, ZC3HAV1L, RPS29, MRPL4, SMAD4, PDCD4, RPSA, LSM8, SF3B1, NARS1, TCERG1, RPS19, RBM10, RPS9, MRPL11, EIF6, PRIM1, IFIT5, TOP3B, OAS3, RBM25, PTBP3, TDRD12, RPL28, RNGTT, IMP4, SUPT4H1, DNMT1, EEF1B2, RBM47, RBM44, PPARGC1B, HNRNPDL, RBM22, ALYREF, CNOT11, ZC3H10, HNRNPAB, SRRM1, SUPT6H, RBMS1, GPATCH8, RPL37A, SRSF12, SMAD7, IFIT3, MRPL58, CCDC86, RPL21, CDK9, GTPBP2, INTS4, DDX20, RPS27L, G3BP2, NUDT16, RPL37, DDX41, ZCCHC7, TEP1, KHDRBS3, ENDOG, TRMU, TRUB2, CRNKL1, RNF113A, RPP25L, SRPRA, CTU1, WDR43, GEMIN4, ZNF346, ETF1, UPF2, POLR2L, THG1L, TRMT10C, ZFP36, OASL, SMAD3, MOV10, HNRNPK

Column: MOL2-19-2270-s006.xls-ass_rbp-SYMBOL
Genes (752): RBM18, EIF6, AARSD1, SF3B2, DHX15, PURB, TIPARP, CRNKL1, CLK2, SF3A2, EXOSC5, RPUSD4, RPL41, BAZ2B, G3BP1, KGD4, RPS23, METTL1, EXOSC1, AKAP1, PDE12, PPP1R8, SMN1, DIS3, EIF2AK4, MRPL17, ERI3, NOP56, ACO1, SNRPF, ZC3H12B, SRRM2, UTP6, ADAT1, BMS1, MAGOHB, RBMX2, CD2BP2, CCDC86, GNL2, FASTKD4, MRPS25, RPL27A, EIF5A, INTS10, XPO4, HNRNPK, MRPL54, EIF2D, QTRT1, CARS1, ZC3H12C, METTL25B, KPNB1, EBNA1BP2, SRPRA, GTPBP4, GEMIN4, KHNYN, SF3B1, RPL37A, U2AF1L4, RPLP0, RSL1D1, FTO, SAFB2, DDX23, ELAVL3, RIOK3, PUM1, SAMHD1, INTS6, TRNAU1AP, EIF3J, TRMT11, AGO1, TDRD1, PAPOLB, MAZ, PRPF31, ENOX2, DAZAP1, ELAVL2, RPL10A, AGFG1, EXOSC9, LSM5, XPOT, PARP1, WBP4, APOBEC2, MRPL1, TARS1, NXT1, TRIT1, TLR8, SRP54, TRMT44, EFL1, CCNT1, NUP153, PEG10, RNGTT, DIS3L, CWF19L2, HNRNPA1L2, MRPL46, RPL11, HNRNPA2B1, MTRFR, NKRF, IFIT3, PUS1, RPL24, MRPS6, ALKBH1, TRUB2, MSI2, FASTKD3, IMP3, GTF2F1, MRPL28, SF3B6, EZH2, RPL10, MRPL43, R3HDM1, RRP12, NOL11, SETD1A, RRP15, REXO4, PUS7, ZC3H13, PIH1D1, AIMP1, TRIM21, PTBP1, EXOSC4, CLP1, HEXIM2, MRPS18A, RPS28, CAPRIN1, AGO3, NOB1, TRMT10C, PARP4, BARD1, MPHOSPH10, WDR3, MRPL40, LSM7, TNRC6B, SPATS2L, RPL36, RPL18A, NOVA2, PARP12, UBTF, TDRD12, PTBP3, MRPL37, RPL36AL, PPAN, KHSRP, MRPL23, RPS27L, PHF5A, WDR46, EXOSC6, UPF2, U2AF2, TRMT13, TRMT5, THUMPD1, TRA2B, INTS7, OAS2, RP9, RTF1, ANGEL2, TUT7, ZMAT5, DDX51, TLR7, DDX27, PIN4, ZC3H18, LCMT2, DIS3L2, URM1, RPSA, SRRM1, RPS21, WDR4, ZNF473, ADARB1, HEATR1, EEFSEC, SRBD1, AKAP17A, RBM26, IPO4, POLR1G, R3HDM2, GRWD1, XRCC6, IGHMBP2, PRPF18, ARHGEF28, SSU72, HNRNPUL1, ZFP36L2, NOP14, ZNF768, PRKRA, IFIT5, SNRPN, C1QBP, TEP1, CSTF2, RCL1, RRP7A, AGO2, ALYREF, ELAC1, POLDIP3, RIOK2, NOM1, INTS5, RO60, RPS19, DDX10, SCAF4, NOC2L, CPEB1, DDX1, IMP4, WRAP53, RIGI, DDX47, SAMD4A, INTS12, ERI2, ZFR, MTRF1L, WDR83, GTPBP3, RPL19, SSB, TENT4A, THUMPD3, RNASEH2B, PQBP1, NOC3L, MRPL58, TARBP2, SRFBP1, MRPS18C, TOE1, UPF1, NMD3, DDX39A, RBM45, MKRN2, PUM2, DDX41, MEX3A, TOP3B, ZNF106, DUSP11, SLC4A1AP, YRDC, YBX3, ATXN2L, EIF4B, YTHDF2, RNF113B, DHX40, MRPL21, RBPMS, CNOT11, UTP11, RPS4X, DDX59, EEF1D, SRRM4, FBLL1, EIF2B3, MRPL47, ENDOG, HARS2, ZC3H6, EIF4E3, LARP4, PSMA1, FAM120A, DDX43, URB1, SNUPN, SMAD7, OAS1, POLR2J3, PAN2, RARS2, SNIP1, NUDT16, GSPT1, OAS3, RPF2, MBNL1, NXF1, SMAD2, LSM10, NONO, EIF2AK1, ZC3H14, REXO1, AQR, AAR2, EIF3I, TNPO1, MRPS28, MRPL3, PUM3, MRM3, TRMT61A, IFIT2, EXOSC2, SHQ1, PRPF38A, RBM23, THG1L, G3BP2, USB1, RPL21, RBM44, GLE1, MRPL18, MRPS9, MRPL32, SRP9, RANBP2, BUD13, SCAF8, POP1, PTGES3, HNRNPM, PRPF40A, EIF4E, SRSF4, RPP25L, MRPS34, RRBP1, RPP25, EDC3, RNASE1, URB2, USP39, MRPL57, DHX57, NSUN3, LONP1, CTIF, EED, SUPT4H1, CPSF7, RBM25, BRCA1, MRPL20, CAVIN1, PUF60, MRPL27, SAP18, FMR1, HNRNPR, NOCT, SLU7, QRSL1, RBMS1, AIMP2, RBM24, THOC3, RPL14, LRRC47, DDX49, TCERG1, EIF1AY, TRPT1, TRNT1, PINX1, ZC3H12A, ZC3H10, DQX1, RAVER2, PLD6, TENT4B, ESS2, SART1, CLK1, POLR2I, GEMIN2, TARBP1, MSI1, HTATSF1, EIF3A, QKI, ZMAT2, HNRNPA0, SRSF6, SYMPK, MRPL51, ZFP36, MOV10, POLR2L, THOC2, RPS9, RTCA, MARS2, HENMT1, DALRD3, NUCLEOLIN, ERN1, TRIM71, NSUN5, U2SURP, AGO4, APEX1, PRPF6, PCBP1, RNASE6, MTPAP, EIF2A, ESF1, MRPS2, RPL6, TSR1, POLR2B, RPS15A, DHX35, NOP10, PRIM1, CARS2, BYSL, ZCCHC14, TFB1M, EIF4G3, YARS1, RPS16, ANG, THOC6, DDX18, UTP15, SIDT2, SF3B4, MRPS35, IFIT1, TUT1, SYF2, SNRPD2, GTPBP1, HNRNPDL, TRDMT1, BRIX1, KHDRBS3, RNMT, IPO8, CDC40, MRPL4, SNRPD3, RPS12, DNMT1, TST, VARS2, SNRNP70, TIAL1, PPIH, RPL26L1, HNRNPD, ACIN1, MRPL19, SRSF12, SUPV3L1, PPIL3, RPL39, CLK4, MRPL34, AZGP1, RPUSD3, TRMU, R3HCC1L, MOV10L1, DHX34, RPL29, DHX29, RC3H2, PAN3, TXNL4B, ZCCHC17, TUT4, EPRS1, ZGPAT, HABP4, METTL2A, CNBP, EIF2S2, EIF4ENIF1, CNOT9, RPL13A, PRPF39, RNASEK, ZCCHC7, SRP72, DDX3X, RPS27, SF3A3, PURA, DDX42, TGS1, DDX21, DDX31, DZIP1, LSG1, RBM47, SWT1, AFF4, HBS1L, PDCD4, CPSF3, EEF1B2, CTU1, NOLC1, RNH1, THUMPD2, FXR1, MRPS15, HNRNPLL, SUPT6H, GPATCH8, POLR2F, ADAR, ZC3H15, WARS1, RPL26, CWC27, RPL37, EIF2B5, TDRD3, POP4, EIF3G, SRPK2, DDX60L, CRYZ, SNRPC, SFPQ, MRPS33, DDX55, PABPC1L, MRPS12, DDX46, NSUN4, MRPL52, TDRD9, BAZ2A, NOA1, ZC3H12D, SRP14, RBM10, MRPS22, SMAD1, TNRC6C, NUTF2, NARS1, DICER1, XRN1, ZC3HAV1L, AKAP8L, WDR36, RBM6, ZNF346, PSPC1, UBAP2L, AARS1, CEBPZ, PARS2, TFAM, POLR2K, C11orf68, ADARB2, LARP1, ZRSR2, LARS1, PPWD1, MAK16, RNF113A, PPRC1, RPL13, PIWIL4, IPO5, RRP1, SARS2, NCBP1, GAPDH, IFIH1, RPS20, EIF2AK2, GEMIN6, MRPL22, RPL8, DDX25, MIF4GD, NUDT16L1, CELF1, IARS2, SMAD4, SAFB, STAU2, SRSF7, CSDC2, TFB2M, ENDOU, DHX8, RUVBL2, RPS17, RPF1, RPL3, SETX, SNRPD1, DNTTIP2, ZFR2, BICC1, XAB2, EIF1AD, INTS8, PRKDC, CPEB3, AEN, EEF1A2, CELF3, EDC4, RPL35, DDX53, RBM12B, DUS2, EIF4A1, SPOUT1, RBFOX2, PRPF19, NOP58, RPP38, SMAD3, MRPS24, TRMT2A, CMSS1, FUBP1, CDK5RAP1, EEF1A1, SAMD4B, RPL18, MRPL33, CARHSP1, PCBP4, CLASRP, HNRNPF, EIF1B, GPATCH4, LSM8, PATL1, TRIM56, NPM3, RBM34, CDK9, KIN, ZC3H7B, SYNCRIP, ERI1, SPEN, FASTK, ADAT2, APTX, SF3B3, LSM1, EFTUD2, GCFC2, POLR2G, EEF1AKMT2, UTP20, CLK3, HNRNPU, RPS5, OASL, DNAJC21, IGF2BP3, WDR43, TDRD10, EIF3E, MRPL41, RPS29, YTHDC2, KHDRBS1, HNRNPAB, GTPBP2, POP7, RIOK1, DROSHA, RPL28, MRPL11, MAGOH, NOL8, IPO9, AARS2, CNOT6, TSR2, FYTTD1, RPL27, PUS3, SMN2, NXT2, SETD7, ISG20, LAS1L, SNRPB, NSUN2, SLBP, CSTF3, QTRT2, RALY, CSTF2T, ADAT3, INTS4, PRDX1, MKRN3, HNRNPC, RBM22, DARS1, EEF1E1, RPL30, TNPO2, THOC7, LSM11, ETF1, DDX20, EIF4A3, FUBP3, NSUN7, AFF3, PPARGC1B, PDCD11, NPM2, LARP4B, TSEN2
